Paper: PMC9280184
Source: Rummagene, which extracts columns of genes from supplementary tables. Genes are given as human symbols even where the study used another organism, and not in the table's order.

Column: Table1.XLSX-Sheet1-SLC25A17
Caption: Click here for additional data file
Genes (102): GLYATL2, ABCD1, PPARD, PEX7, ETFBKMT, PEX13, FAAH, AMACR, LPIN3, PCK2, MECR, AKT2, HAO1, PHYH, ACOX2, MFSD2A, ECHS1, EHHADH, ACAT2, ACADL, CPT1A, MCEE, TYSND1, ADIPOQ, ABCD2, HAO2, HACL1, ACOX3, ETFB, ACOX1, ACADS, NUDT19, PEX2, CPT1C, CRAT, AUH, ETFA, SLC27A2, GCDH, ECHDC2, MTOR, ECI1, PCCB, MMUT, CPT2, CEL, HSD17B4, MCAT, LEP, PECR, ALDH3A2, DECR2, HSD17B10, NUDT7, HADH, ECH1, ABCD4, CNR1, ACAA1, IVD, ADTRP, DECR1, ACAD11, IRS1, SLC27A4, AKT1, HADHB, HADHA, LPIN1, ABHD1, PPARA, ABCD3, BDH2, PLA2G15, SCP2, ACAD10, FABP1, AIG1, ACADM, PCCA, ECHDC1, MLYCD, ACBD5, TWIST1, ABHD3, ACOXL, ACAT1, LONP2, IRS2, MMAA, CPT1B, SESN2, ABHD2, ETFDH, PLIN5, CROT, LPIN2, HACL2, PCK1, ACADVL, ACACB, ABCB11
